Paper: PMC10244162
Gene lists read by software from the paper's tables and supplementary files (Rummagene). Names were converted to human gene symbols, whatever the organism studied; row order is not kept.

Column: 41388_2023_2670_MOESM3_ESM.xlsx-Sheet1-Unnamed_5
Caption: prcomp R function, PCA was performed on (1) the estimated fraction of myeloid cells, (**2**)  Supplementary Table2
Genes (8): HLA-A, HLA-B, HLA-C, HLA-DRB1, HLA-DRB5, HLA-E, HLA-F, HLA-G

Column: 41388_2023_2670_MOESM3_ESM.xlsx-Sheet1-Unnamed_6
Caption: prcomp R function, PCA was performed on (1) the estimated fraction of myeloid cells, (**2**)  Supplementary Table2
Genes (7): HLA-DPA1, HLA-DPB1, HLA-DQA1, HLA-DQA2, HLA-DQB1, HLA-DQB2, HLA-DRA

Column: 41388_2023_2670_MOESM3_ESM.xlsx-Sheet1-Unnamed_7
Caption: prcomp R function, PCA was performed on (1) the estimated fraction of myeloid cells, (**2**)  Supplementary Table2
Genes (6): B2M, HLA-DMA, HLA-DMB, HLA-DOA, HLA-DOB, HLA-DRA

Column: 41388_2023_2670_MOESM2_ESM.xlsx-Sheet1-Unnamed_1
Caption: Next, we performed the standard Seurat V4 procedure (including NormalizeData, ScaleData and PCA) for GSE**1**  Supplementary Table1
Genes (33): BTG2, CD55, CSRNP1, EGR1, FAM177A1, FOSL2, FOXP1, GPR183, IFRD1, IL7R, LMNA, MGAT4A, MYADM, NEU1, NR4A1, NR4A3, PDE4B, PER1, PFKFB3, PIK3R1, REL, RGCC, RGPD5, RIPOR2, SKIL, STAT4, TC2N, TCF7, TSC22D2, TSPYL2, USP36, YPEL5, ZFP36L2

Column: 41388_2023_2670_MOESM2_ESM.xlsx-Sheet1-Unnamed_2
Caption: Next, we performed the standard Seurat V4 procedure (including NormalizeData, ScaleData and PCA) for GSE**1**  Supplementary Table1
Genes (200): ACTR3, ANAPC16, ANKRD10, ANP32E, ANXA2, ANXA5, ANXA6, APOBEC3C, APOBEC3G, ARL6IP1, ARL6IP5, ARPC1B, ARPC3, ARPC4, ARPC5, ATP5F1A, ATP5F1B, ATP5F1C, ATP5MC2, ATP5MC3, ATP5MG, ATP6V0E1, BRK1, BUB3, C11orf58, CALM3, CAP1, CAPZB, CASP4, CBX3, CCL3, CCL4, CCL4L1, CCNDBP1, CD164, CD27, CD38, CD63, CDK2AP2, CHCHD2, CLIC1, CNOT9, COPE, COTL1, COX5A, COX6A1, COX6C, COX7A2, COX7C, COX8A, CSNK2B, CTSC, CTSD, CTSW, CXCR6, CYBC1, CYRIB, DDOST, DENND2D, ECH1, EDF1, EID1, EIF3C, EIF3H, EIF4H, ELOB, ETNK1, EWSR1, FKBP1A, GABARAP, GBP2, GBP5, GIMAP4, GIMAP7, GMFG, GNG5, GPI, GSTP1, GZMA, GZMB, GZMH, HAVCR2, HCST, HINT1, HLA-DPA1, HLA-DPB1, HLA-DRA, HLA-DRB1, HLA-DRB5, HMGB2, HMGN1, HMGN2, HNRNPF, IDH2, IFI16, IFI6, IFNG, IKZF3, IL2RB, INPP4B, IRF9, ISG15, ITM2A, KLRD1, LASP1, LAT, LCK, LCP2, LDHB, LSP1, LY6E, LYST, M6PR, MAP4K1, MAT2B, MIF, MOB1A, MT2A, MYL12B, NDUFA13, NDUFB8, NKG7, NONO, OST4, PARK7, PDCD1, PGAM1, PKM, PLAAT4, PPIB, PPP1CA, PRDM1, PRDX1, PRELID1, PRF1, PRKAR1A, PRR13, PSMA1, PSMA2, PSMA3, PSMA5, PSMA6, PSMA7, PSMB1, PSMB10, PSMB3, PSMB4, PSMB8, PSMB9, PSMD8, PSME2, PSTPIP1, PTPN6, PTPN7, PYHIN1, RAB27A, RAC2, RAN, RBPJ, RHOA, RNASEK, RPN1, S100A11, S100A4, SASH3, SH2D1A, SH3KBP1, SHISA5, SIRPG, SIT1, SLAMF7, SLC25A5, SNRPB, SNRPD2, SOD1, SPCS1, SRP14, SRP9, SSR4, STAT1, SUB1, SUMO2, SURF4, TAP1, TIGIT, TNFRSF1B, TPI1, TRAF3IP3, TRMT112, TSPO, TUBB, U2AF1, UBE2L6, UBE2V1, UBXN1, UCP2, WDR1, XRCC5, XRCC6, YWHAE

Column: 41388_2023_2670_MOESM1_ESM.pdf-5-Unnamed_2
Caption: genes were identified from TCGA WES and RNA-seq data using our screening approach (Fig. **1**)  Supplementary Materials and Figures
Genes (12): CCR5, CXCL10, CXCL11, CXCL9, CXCR3, CXCR5, IFNG, IRF1, PRF1, TAP1, TAP2, TBX21

Column: 41388_2023_2670_MOESM1_ESM.pdf-6-Unnamed_2
Caption: genes were identified from TCGA WES and RNA-seq data using our screening approach (Fig. **1**)  Supplementary Materials and Figures
Genes (8): CD244, CD44, CSF1, CTLA4, HAVCR2, PDCD1, TIGIT, TNFRSF8
